Paper: PMC4860632
Source: Rummagene, which extracts columns of genes from supplementary tables. Genes are given as human symbols even where the study used another organism, and not in the table's order.

Column: srep25640-s1.doc-0-Genes
Caption: Supplementary Information
Genes (12): MUC13 MUC20 MUC4 PIGR TFRC TLR10 TLR4 TLR5 TLR6 TLR7 TLR8 TLR9
